Paper: PMC9436053
Source: Rummagene, which extracts columns of genes from supplementary tables. Genes are given as human symbols even where the study used another organism, and not in the table's order.

Column: pcbi.1010438.s012.xlsx-GDSC-S1_Table_The_full_list_of_clusters_of_kinases_that_have_similar_drug_binding_profiles_for_the_GDSC_dataset
Caption: drug binding profiles into groups represented by one of the variables (S2 Fig and **S1**)  The full list of clusters of kinases that have similar drug binding profiles for the GDSC dataset.(XLSX)  Click here for additional data file
Genes (69): AAK1, ACAD10, ACVR1, ACVR1B, ADCK1, ADK, AFF4, AKT1, AP2A1, AURKA, AZI2, BTK, CABLES1, CAMK2G, CAMKK2, CCNK, CDK16, CDK17, CDK5, CDK6, CDK7, CHEK1, CLK3, CSNK1D, CSNK1G2, CSNK1G3, CSNK2B, DDR1, DYRK1A, EIF2AK1, EPHA5, EPHB2, ERN2, FRK, GSK3A, HCK, IGF1R, INCENP, INPPL1, JAK2, LCK, LIMK1, LYN, MAP2K2, MAP3K2, MAP3K4, MAP4K4, MAP4K5, MAPK14, MAPK7, MELK, NTRK1, OSBPL3, PAK4, PKN1, PKN2, PLK1, PRKAG2, PRKCB, PRKCQ, PRKD2, PTK2, RASSF3, RPS6KA1, RPS6KA6, SACK1B, STK10, TGFBR2, TYK2

Column: pcbi.1010438.s012.xlsx-GDSC-Unnamed_1
Genes (37): ACOX3, AK2, AP2B1, AURKB, CAMK2D, CAMK4, CCAR2, CCNB1, CDK4, CSNK1A1, DCAF7, DDR2, DNAJA1, EPHA2, GRB2, IKBKE, INSR, IRAK1, MAP2K1, MYLK, NEK1, NEK3, PDXK, PIP4K2A, PIP4K2C, PKMYT1, PRKCD, PRKD3, PTK2B, RIPK2, RPS6KA3, RPS6KA4, SRC, STK16, STK26, TAOK2, TGFBR1

Column: pcbi.1010438.s014.xlsx-EMBL2016-S3_Table_The_full_list_of_clusters_of_kinases_that_have_similar_drug_binding_profiles_for_the_EMBL2016_dataset
Caption: drug binding profiles into groups represented by one of the variables (S2 Fig and S1–**S3**)  The full list of clusters of kinases that have similar drug binding profiles for the EMBL2016 dataset.(XLSX)  Click here for additional data file
Genes (65): ACOX3, ACVR1, AFF1, AKT1, AKT3, AP2A1, AURKA, BTK, C2CD5, CAMK2G, CAMKK2, CCNK, CCNT1, CDK3, CDK5, CDK6, CDK7, CSNK1D, CSNK1E, CSNK2B, DCTPP1, DDR1, DYRK1A, EPHA1, EPHA4, FES, FGFR1, GSK3A, GSKIP, IGF1R, INPPL1, IRAK3, JAK1, LATS1, LIMK1, LYN, MAP2K2, MAP3K2, MAP3K6, MAP4K3, MAP4K4, MAPK1, MAPK3, MARK4, NEK9, PAK4, PLK1, PRKAB2, PRKCA, PRKCQ, PRKD2, PTK2, PTK6, PYGL, ROCK1, SIK3, SNRPF, SRC, STK26, SYK, TAOK2, TBKBP1, TGFBR1, TYK2, WEE1

Column: pcbi.1010438.s014.xlsx-EMBL2016-Unnamed_1
Genes (36): ACVR1B, ACVR2B, AKT2, AURKB, BMPR1A, CAMK2D, CCNE1, CILK1, CKAP5, CKS1B, CSNK1G2, DDR2, FANCI, GAPVD1, GRB2, GSK3B, HCK, INSR, MAP2K1, MAP3K3, MAP4K1, PDCD10, PDXK, PHKG2, PRKACA, PRKCD, PRKD3, PTK2B, PYGB, ROCK2, RPS6KA1, RPS6KA5, TAOK1, TEC, TNIK, YES1

Column: pcbi.1010438.s013.xlsx-BeatAML-S2_Table_The_full_list_of_clusters_of_kinases_that_have_similar_drug_binding_profiles_for_the_BeatAML_dataset
Caption: with highly similar drug binding profiles into groups represented by one of the variables (**S2 Fig**)  The full list of clusters of kinases that have similar drug binding profiles for the BeatAML dataset.(XLSX)  Click here for additional data file
Genes (58): ACAD10, ACVR1, ACVR1B, ACVR2B, ADK, AKT1, AURKA, AZI2, BMP2K, BMPR1B, BTK, C2CD5, CAMK2G, CCNB1, CCNH, CDK16, CDK17, CDK2, CDK6, CIT, CLK2, CSNK1E, DYNLL1, EIF3J, EPHB2, EPHB4, GAK, GSKIP, HCK, INPPL1, IRAK1, IRAK3, JAK1, JAK2, LATS1, LCK, LIMK2, MAP2K2, MAP3K3, MAP4K1, MAP4K3, MAP4K5, MAPK9, MARK3, NEK3, PAK2, PDPK1, PRKAG1, PRKCD, PRKCQ, RASSF5, ROCK1, RPS6KA3, SIK3, STK10, SYK, TAOK2, TGFBR2
